Gene lists read by software from the paper's tables and supplementary files (Rummagene). Names were converted to human gene symbols, whatever the organism studied; row order is not kept.

Genes (247): TNFAIP3, PANX1, IL38, FASN, SRC, KIR3DL1, TAB2, KLRD1, IL2RA, SLC22A3, ERAP1, NRG1, IRF5, CXCL12, NOTCH1, AP1S3, ARR3, IL4R, PROZ, ANXA11, FCRL3, S100A8, CCL3, C1orf141, DEFA1, DBF4, IL33R, CPVL, VDR, KLRK1, IL22, UBASH3B, IRF8, IL26, NOS3, HLA-DQA1, RPP21, HLA-B, FYN, CXCL16, EGR2, CCDC180, CCR10, PDCD1, ITGAX, EBI3, CD40LG, NFKB1, CTLA4, FCGR3B, CCHCR1, KIR3DS1, IL6R, AIM2, IL17A, STAT4, ANXA2, ZNF365, TECPR2, HLA-DRB1, CEBPB, RORC, CD83, GATA3, IKBKG, HSPA1A, CIITA, EYS, IL12B, BACH1, HFE, TNFRSF8, COL5A1, FOXP3, TNF, CCL17, IL4, LTA, MIF, UBLCP1, HSPA14, TPMT, IL9, IL12RB2, IL15RA, IL17F, TRPV3, WDR1, PROS1, CFH, IL12A, CXCL1, CCL4, IL19, TNFRSF17, ATG5, HAVCR2, CSF2, OLR1, ACE, FCGR2A, LYN, TNFSF4, IL1A, CYP2C19, IL15, KIF21B, GIMAP4, PTPN22, TGFB1, TREM1, IL1B, CD68, CCR3, TRAF3IP2, PCLAF, IL10, MTCH1, IL27, PSORS1C1, HLA-DRB5, IL23R, GEM, IRAK1, HLA-DQA2, IL33, INAVA, CXCL10, IL13, CYP1A1, RAB23, SUMO4, CX3CL1, HLA-DRA, TRAF5, ABCB1, TIRAP, RNF39, CSF3, CD44, KCNH6, IL20, IL32, NCF1, MICB, C6orf15, PLA2G1B, P2RX7, IFI16, PTPN1, CPLX2, UBAC2, GIMAP2, CP, CCN2, TRIM21, KLRC1, HSPB1, NOD1, GPR35, PDGFRL, MMP2, ZNF154, LNPEP, GIMAP1, CD14, VEGFA, FOXO1, PADI4, TIMP2, TBX21, IFNG, CCR1, ITGB2, MEFV, GDF15, CCL2, JAK1, IL37, IL2, CLEC4E, CXCR3, CD69, GLA, AHR, HBB, ICAM1, CXCL8, SCUBE1, CPLX1, HLA-DRB3, HMGB1, TNFSF13, DEFB1, IAPP, IL18, SUSD1, PTPN2, MS4A1, STAT1, TRIM39, MICA, ROCK2, TLR4, REL, TLR2, TNFSF13B, NOD2, HLA-DQB1, RNASE3, ETS1, ADO, ICOS, ARHGEF10, GAS6, CCR5, IL18R1, TLR8, CCL20, TFCP2L1, MMP9, PON1, TLR7, ERAP2, CD52, YES1, GPR25, CXCL11, DHCR7, HCK, SAA1, IL36RN, SOAT1, PDCD1LG2, UTS2, MTHFR, ROCK1, CFB, IL18RAP, TNFRSF1A, VKORC1, CEP43, S100A9, BAX, IL23A, OTULIN, C5
Column: Table_2.xlsx-Annotation-MyList; Table_1.xlsx-Annotation-Gene_Symbol
Caption: Click here for additional data file

Paper: PMC9253297
